Source: Rummagene, which extracts columns of genes from supplementary tables. Genes are given as human symbols even where the study used another organism, and not in the table's order.

Genes (40): ARID5B ARL4C CACNG3 CDH4 CFD CYFIP1 ETS2 FGF9 FOXN2 GCNT1 GOLPH3L GPR83 HLA-DOA HS3ST3B1 HTR2A JAM2 KCTD15 KIAA0930 LIN28B LMF1 MEGF10 NBEA NR1D2 OR10AG1 PDE8B PDE9A PPP1R12A RND1 SAMD5 SLC30A8 SPEF2 TENM2 TFEC TIAM2 TOR1B TPBG TRPM4 VAPA YTHDC2 ZNF385B
Column: medi-103-e40206-s001.xlsx-SDC_Table_2-Unnamed_2

Genes (73): ADAMTS9 ADGRB3 AKR1A1 ANKS1B ARRDC4 BMP2 CAMTA1 CCDC71L CCND2 CDH12 CHN2 DAAM1 DCAF12 DLGAP1 DLGAP2 DUSP10 EIF3H ETS2 GATA3 GNAS GPR61 GPR78 HAO1 IRX1 KLF12 KLF5 L1TD1 LAMC1 LRP1 MAF MEX3C MROH8 MTHFSD MTX2 NAA25 NBPF6 NFIC NT5C2 NUP50 OPRM1 OSMR PAX2 PCDH15 PIP4K2A PITX1 POU2AF2 POU5F1B PPP1R21 PREX1 PRKAG2 PTPRN2 RMP64 ROBO1 RPRM SATB2 SCUBE1 SLCO2A1 SMAD6 SMAD7 SMIM47 SOX6 SPRED2 TERT TMEM132D TMEM158 TMPRSS11E TMTC2 TOGARAM2 TTC32 UBE3B VTI1A WNT4 ZMIZ1
Column: medi-103-e40206-s001.xlsx-SDC_Table_3-Unnamed_2

Paper: PMC11520989
